Paper: PMC6040705
Gene lists read by software from the paper's tables and supplementary files (Rummagene). Names were converted to human gene symbols, whatever the organism studied; row order is not kept.

Column: pone.0200423.s012.xlsx-S7_Table-genes
Caption: be high-confidence loss-of-function (LoF) by LOFTEE tool [29] (398 SNPs and 497 short indels; **S8**)  All identified LoF SNP list with annotation.(XLSX)  Click here for additional data file
Genes (221): ABCA10, ABCC11, ABCC12, ACYP2, ADAM2, ADAMTS1, ADGRB2, ADGRL4, ADPRHL1, ADTRP, AFMID, AGBL1, AKR1E2, ALK, ANKDD1B, ANXA2, APOL3, APOL4, ARB2A, ARMC12, ARMC2, ASGR1, ATM, BAZ2A, BPHL, C1orf105, C5orf63, CBY2, CC2D2A, CCDC125, CCDC198, CCDC57, CCDC7, CDH2, CES5A, CGRRF1, CIROZ, CLEC7A, CLINT1, CNTN5, COL6A5, CPAMD8, CPN2, CRTAM, CSAG1, CXorf58, DBF4B, DDX3X, DDX60L, DIS3L2, DNAH11, DPRX, DYDC2, DYNLT5, ECT2, EFCAB13, EFCAB8, EIF4G3, EIPR1, EPB42, FANK1, FCGR2A, FERMT1, FOXN4, FUT2, GCSAML, GNLY, GPR33, GPRC6A, GPSM1, GSDMB, GUCA1C, GUCY1B1, H2BW2, HINT1, HLA-DRA, HLA-DRB5, HPS4, HTN3, HTR3D, HYDIN, IDO2, IFI27L1, IGFBP3, ITGB2, KANSL2, KHDC1, KLK14, KLK3, KRTAP1-1, LACTBL1, LAIR1, LAIR2, LAPTM4B, LRRC27, MAGEB16, MAGEE2, MAP2K3, MAP3K15, MAP3K6, MARCHF10, MERTK, MMP3, MOK, MROH2A, MROH2B, MROH5, MS4A12, MS4A14, MSR1, MTCL1, MVP, MYH15, MYO15B, MYO5B, MYORG, NACA2, NADK, NCAM1, NEK10, NOS3, NPHP4, NWD1, OLFM4, OPRM1, OR10D3, OR10X1, OR2D2, OR4C16, OR4P4, OR4X1, OR4X2, OR56A5, OR5AR1, OR5M11, OR6C74, OR8G1, P4HA3, PAK4, PATE4, PGM1, PITX2, PIWIL3, PKD1L2, PKD1L3, PKHD1L1, PLA2G2C, PLK5, PLXNB1, POMT1, POT1, PPIG, PRB4, PSRC1, PTCHD3, PTH2R, PTK2, PTN, R3HCC1, RAP1B, RDH8, RESP18, RFX8, RNASE9, RNF10, RNF212, RNF44, RRAS, SATL1, SCN7A, SDR42E1, SDSL, SEMA4B, SERPINB11, SLC22A10, SLC22A24, SLC5A9, SLC6A18, SLF1, SLFN13, SRPK1, STIM1, STXBP4, TAAR2, TAAR9, TBC1D31, TEKT3, TERF1, TEX26, TIAM2, TLR5, TMCC2, TMEM175, TOGARAM2, TOR1AIP1, TRIM58, TRPV4, UBALD1, UBE2U, UCP3, UGT2A1, UNC93A, USP43, VWA3B, VWDE, WDR27, WDR41, WDR70, WNT4, XRCC4, ZAN, ZNF100, ZNF117, ZNF211, ZNF439, ZNF563, ZNF718, ZNF727, ZNF728, ZNF98, ZSCAN9

Column: pone.0200423.s013.xlsx-Table_S8_LoF_indels-genes
Caption: loss-of-function (LoF) by LOFTEE tool [29] (398 SNPs and 497 short indels; S8 and **S9**)  All identified LoF short indel list with annotation.(XLSX)  Click here for additional data file
Genes (207): A2M, ABCA10, ACADSB, ACTN2, ACY3, ADAMTS1, ADAMTS20, ADAMTSL2, AFF3, AGAP1, ALOX5AP, ANKRD55, ANO9, AP1S3, APOL4, APPL2, ATP13A5, BCO1, BID, BRAF, BTNL2, CACNB2, CAPN11, CASP7, CASP8AP2, CCDC150, CCDC66, CD200R1L, CD33, CD34, CELA1, CHMP4C, CHST15, CIMIP6, CLDN16, CLGN, CLYBL, CNOT6L, COL4A6, COL6A2, CPNE1, CRACD, CREB3L1, CWC27, CYP2C8, CYP2F1, CYP3A43, DEFB126, DMKN, DNAH14, DNHD1, DYRK3, EFCAB13, EIF2AK4, EOGT, EPCAM, ERGIC1, EXOC7, FAM81B, FCN3, FER1L5, FOLR3, FTCD, GABRG3, GALNT8, GALNT9, GDPD4, GJB7, GLT6D1, GPR142, GPSM1, GSDME, H6PD, HAS1, HMCN2, INTS1, IRAK1BP1, IRF5, ITIH1, ITPR2, IVD, KCTD18, KIZ, KLHL23, KRT24, KRT4, KRTAP29-1, LAD1, LGR6, MACF1, MAN2A2, MAP3K5, MCF2L, METTL17, MICU3, MTCH1, MTPAP, MYO10, MYO15B, NCR3LG1, NIT2, NLRP13, NSUN4, NTPCR, OBP2A, OLFM1, OPN4, OR11G2, OR13A1, OR13C2, OR1J2, OR2D3, OR2T12, OR2T4, OR2W3, OR4D6, OR52A1, OR5B12, OR5F1, OR5H15, OR5M10, OR6A2, OR6C1, OR8G1, OR9K2, OSBPL1A, OTOP1, PABIR3, PADI1, PAICS, PARM1, PGC, PHETA1, PIF1, PIMREG, PKD1L2, PKD1L3, PLA2R1, PLCL1, PLEKHG4, PMS1, PNLIPRP3, POLR2A, PPFIA4, PRDM13, PRUNE2, PTCHD3, PTGES3, PTPN4, RABEPK, RAD23B, RAD52, RBBP6, RETNLB, RIN2, RIPK2, RNF128, RNF212, RTKN2, RTTN, SCARF1, SETBP1, SHANK2, SHISA3, SIM2, SLC22A1, SLC2A7, SLC3A1, SLC5A10, SNRPC, SNX31, SPATA31F3, SPI1, STK33, SVEP1, SYTL3, TCEAL6, TCF25, TENT4B, TGIF1, TMEM270, TMPRSS6, TOPAZ1, TRIM29, TSPAN19, UBE2D3, UBR4, USP37, USP48, VPS35L, VWDE, WDR41, WNK1, ZAN, ZFX, ZIK1, ZNF101, ZNF211, ZNF226, ZNF527, ZNF586, ZNF681, ZNF683, ZNF718, ZNF83, ZNF852, ZSCAN1

Column: pone.0200423.s014.xlsx-Table_S9_Filtered_LoF_SNPs-genes
Caption: In a filtered gene list (**S10**)  Filtered list of LoF SNPs.(XLSX)  Click here for additional data file
Genes (28): CC2D2A, DDX60L, DIS3L2, ECT2, GPR33, HINT1, LRRC27, MAP2K3, MOK, MSR1, OLFM4, OR4C16, PIWIL3, PKD1L2, PTK2, PTN, RAP1B, RNASE9, RNF44, SDR42E1, SEMA4B, SLC5A9, TBC1D31, TEKT3, TERF1, TLR5, TOGARAM2, TRIM58

Column: pone.0200423.s016.xlsx-Table_S11_Additional_gene_list-Table_S10_Additional_gene_list
Caption: and S11 Tables to genes identified in additional AIH patient exploration studies described in **S12 Table**  List of candidate AIH-related genes obtained from separate studies.(XLSX)  Click here for additional data file
Genes (49): ACRBP, BBS12, CARD10, CCR5, CFI, COQ2, CSH2, CTLA4, EPG5, FAS, FTCD, GBP1, GGTLC1, GH2, GPR42, GSTA5, HCAR2, HCAR3, HLA-DRB1, HSD17B1, HSPG2, KLRC3, LRPPRC, NXPE1, OR1S1, OR1S2, OR5H1, PHB1, PLIN5, PLXNB3, PRB3, PRB4, PRDM7, PRR13, RABGEF1, RLN1, RPS6, SAA1, SH2B3, TBX21, TCHH, TSPEAR, TTBK2, UBB, VDR, VN1R3, ZNF107, ZNF687, ZNF852

Column: pone.0200423.s015.xlsx-Table_S10_Filtered_LoF_indels-genes
Caption: In a filtered gene list (S10 and **S11**)  Filtered list of LoF indels.(XLSX)  Click here for additional data file
Genes (16): ABCA10, CCDC66, FER1L5, FTCD, GPR142, MTPAP, NIT2, PABIR3, PARM1, PTGES3, PTPN4, RETNLB, RNF128, ZAN, ZNF226, ZNF527
